Paper: PMC5731968
Gene lists read by software from the paper's tables and supplementary files (Rummagene). Names were converted to human gene symbols, whatever the organism studied; row order is not kept.

Column: oncotarget-08-102428-s002.xlsx-Sheet1-Symbols_up
Caption: in IF patients compared with controls. The complete list of DEs is provided in **Supplementary Table 1**
Genes (172): SLC16A6 AKR1C1 EFEMP1 KCNK13 SLC7A4 GSTT1 MUC15 MMRN1 IER3 PAX2 MAP2 PCSK6 LRP4 USP9X HPN COL1A2 THBS1 TTC39A CYP26A1 ASS1 CTNNA2 AGR2 GADD45A MUC16 XK FMOD WDR72 SLC7A1 F2RL2 PLA2G4F USP53 NALF2 LUM SNX10 CDC25A PROCR SCIN CORO1A ERVMER34-1 SIDT1 CXCL13 NOD2 PLD5 DUOX1 CBR3 BTNL9 FAM124B XG NRXN3 MGP NUP153 LCN12 FBLN5 TCN1 OVGP1 MEGF10 STEAP4 CCDC80 ITGA1 LTF PRAME DUOXA1 TMED6 SLC4A7 RAD54B FRAS1 HLA-DOB SLC35B3 SHISA8 GRHL2 SYNE2 NR4A2 PAEP TDRD9 GPBP1L1 CHODL DUSP4 NEXN TMEM144 FJX1 MOGAT1 TNNC1 PHYHIPL IGSF10 SPIDR GLT1D1 ZNF595 GJB2 TM4SF4 OPRK1 AOC3 ALAD ZNF880 TRAK1 ENPP3 FSTL3 CWH43 ZBED2 FN1 METTL21A SYT2 THBS2 RSPO3 IHH SCGB1D2 IGFBP4 NLRP2 SERPINA3 DLG2 GSTM2 XDH DKK2 ARG2 SLC46A2 UGT2B17 GZMB C3 C2CD4A PEA15 COL6A6 GJB6 LYZ FCGBP DAAM1 PKHD1L1 GNG11 ACTG2 NNMT NT5E CRISP2 TMC5 PAPSS2 MYBL1 ZNF750 S100A8 SOX7 IRX3 ATP6V1G1 AADAT MMP26 OLFM4 NRCAM SERPINA5 PENK SPX SMAGP CRACD SFTA2 CES1 LONRF3 RNF183 PI15 HLA-DRB4 EAF2 PRR15L CTSW SMIM24 SMIM31 FCER1A HSD17B2 KCNG1 DEFB1 COL12A1 GGTA1 COTL1 ANK3 VGLL1 ZNF652 ZNF589 HMGCS1 IGSF9 GSTT2

Column: oncotarget-08-102428-s003.xlsx-Sheet1-Unnamed_0
Caption: Degree = 38 and NLRP2 (NLR family pyrin domain containing 2, Degree = 37) (**Supplementary Table 2**)
Genes (430): LMNA RHOD NOS2 CARD8 H2AX RPS7 THBS2 CALM1 XRCC5 FCER1A PROC PML COL12A1 MAP2K6 TFAP4 BAG6 VWF IKZF1 MCL1 CHUK ALOX5 MDM2 IER3 PEPD NFKB1 ELANE SEBOX TAB1 STAT3 CXCL13 FAF1 CFI LYZ LTBP2 CLEC3B SMAD3 DNAJC13 ELF1 HNF4A SLX4IP MYC SCIN ABCB8 PAEP FGFR1 DPP3 SSB CNDP2 CLU BRCA1 COL1A1 NOTCH1 NPM1 CD247 SDHA UBC TNFSF10 CTSA ATN1 ATF3 ITGB3 EEF1A1 PAPSS2 DHFR TUBB2A MAPK1 PITX3 IGFBP5 EEF1G KHK DNMT1 ELN SYNE2 F2 PINX1 CHD3 EEA1 LAMA5 MVD CD47 UBE4A FTL GBP2 RIPK3 FHL3 LTF KHDRBS1 TGFB1 CAMLG FBN1 VAV1 GNB2 CD2BP2 PLCG1 GIT2 NFYA GRK5 PXN NCK1 SPI1 UBE2E1 HNF1A CTSB ASS1 NEXN GADD45G CPN1 ACTA1 SMARCD1 LRRK1 IHH CEBPA GSTM1 VIM CFH FN1 PTGES3 USP1 CDR2 CAPN1 TFAP2A MAP3K3 LRP2 NRBP1 ARG2 JUN HSPA9 IGSF21 ARIH2 ONECUT1 USP4 FOS MAPK8IP2 SUN1 AICDA VEGFA CCDC80 PARP11 PTPRK MAGOH HPN ZNF615 EFEMP2 COL7A1 RERE TP53 RPL23 CASP3 YY1 ATF2 SNX10 RIF1 FBN3 SP1 LMO2 APPL1 WRN APP RIC8A CRMP1 PTN DMTN GTF3C4 CREBBP TERF2IP GFI1B CD2AP NUCLEOLIN CUL1 MYBL1 FGF2 CXCR3 UBE2G2 C5 UBQLN4 IQCB1 TNIP1 TFPI AHR FBLN5 CDAN1 COPS6 AGR2 PCNA IKBKG ZHX1 SPTBN4 CFHR4 DLD CCNB1 GSTM2 COTL1 CORO1A CASP9 SUGT1 PLG NDUFB9 MMP2 MEFV CES1 PTPRC SUN2 TOP3B ARHGDIA PPP2R5C AKTIP PRRG4 CALCR ASCC2 VKORC1 LIN9 CCDC90B DFFA NAMPT FGA CFP CUL4B PYCARD MYB TLE1 COL2A1 HNRNPA2B1 MGP APC SPR CASP1 EFEMP1 NME2 HNF1B RAF1 COL5A1 TUBA1A MED31 ABI1 VSIG4 SIRT3 PSMD4 PROCR YTHDC1 MYBPC2 PCLAF MASP2 ITGAX TAGLN LYPD3 ESR2 UBR1 CDKN1A PAXIP1 SIRT7 LOXL1 CASP7 DKK1 PRF1 BMF NANS EIF4E SYNE4 GUSB CEBPB F2RL2 CFB NFYB PTPN1 RPS2 POLR1C ACTC1 F2R CR1 FYN CCR10 MICAL1 HDAC11 UBE2D1 RAD21 SPTAN1 DCTN2 MMRN1 SGTA MT2A CDK11A MPP1 POU5F1 PDGFB FMOD CNBP DAG1 SPARC NFYC ERG28 COL3A1 RAI1 NNMT C3 ESR1 HSP90AA1 VHL PTPA PPP2R5B CAV1 ZNF135 GSS HDAC7 POU2F1 MUC2 LRP1 HDAC8 SYK GAPDH SMAD2 ATXN7 PANX1 PARP1 CFHR3 ITGB2 SOCS6 PSMC3 HDAC6 PLEK RXRA PPP2CA JAK2 SUMO2 LOX DYSF CR2 ABL1 LRIF1 EGR1 PRKAB1 IKBKB COL4A1 NFKBIB TDG GADD45A CDKN2A SERPINB9 GRB2 MAPK3 IL7R PAN2 NOS3 MASP1 YWHAZ SIRT1 GZMB XRCC6 USP25 HNRNPA0 MAP3K4 PENK MMP9 BMP2 CFHR5 KHSRP BRD7 IKBKE TGM2 FAS JMJD1C ASF1B MLH1 GADD45B HDAC4 TIAL1 CTSW RBPJ PDHB GADD45GIP1 SRC ATF6 CRK ELAVL1 SRGN MRPL58 SH3GLB1 SCARB2 LIN37 LMO4 POT1 CDK1 POM121 MIDN ADAP1 ATG3 PATJ RARA NLRP2 PRNP PRKDC PFKFB4 TERF1 A2M SPATA20 CENPB FH FMNL1 CDK2 P2RX7 NUCB2 PYDC2 MRE11 NHLRC2 ARAF PDIA3 NLK CASP10 AOC3 CACNA1A ITGAV CXCR5 TRIP6 BANF1 UBE4B TERF2 HIPK2 TXNRD1 E2F1 BID FCER1G APEX1 CD46 CASP8 TNFAIP8 WRAP73 THBS1 LIN54 HSPA4 SACK1D IGSF10
